Paper: PMC9299851
Source: Rummagene, which extracts columns of genes from supplementary tables. Genes are given as human symbols even where the study used another organism, and not in the table's order.

Column: HEP-75-1386-s001.docx-0-Gene
Caption: The short tandem repeat reports of all cell lines used are provided in the **Supporting Information**  Click here for additional data file
Genes (20): AGPAT2, AGPAT4, CDS2, CRLS1, FADS3, GAPDH, GPAM, GPAT4, GPD1, HIF1A, HK2, LDHA, LPIN1, LPIN2, PFKL, PKM, PTPMT1, SCD, SLC2A1, SREBF1
